Paper: PMC5110243
Gene lists read by software from the paper's tables and supplementary files (Rummagene). Names were converted to human gene symbols, whatever the organism studied; row order is not kept.

Column: elife-18683-fig3-data2.xlsx-NotDE_AP_specific_csv-Note_Genes_higher_expressed_in_human_APs_compared_to_human_Neurons_and_not_differentially_expressed_between_human_and_chimpazee_APs
Caption: genes that were more highly expressed in chimpanzee APs and neurons, respectively (Figure 3E, **Figure 3—source data 2**)  Results of differential gene expression analyses.Excel file (*.xlsx) with multiple sheets containing results of all differential expression analyses presented in the manuscript as well as GO enrichment analysis for the differentially expressed (DE) genes: Sheet 1: Genes specific to APs, not DE between chimpanzee and human; Sheet 2: GO enrichment analysis for genes of sheet 1; Sheet 3: Genes specific to Neurons, not DE between chimpanzee and human; Sheet 4: GO enrichment analysis for genes of sheet 3; Sheet 5: Genes specific to APs and upregulated to human compared to chimpanzee; Sheet 6: GO enrichment analysis for genes of sheet 6; Sheet 7: Genes specific to Neurons and upregulated to human compared to chimpanzee; Sheet 8: GO enrichment analysis for genes of sheet 7; Sheet 9: Genes specific to APs and upregulated to chimpanzee compared to human; Sheet 10: GO enrichment analysis for genes of sheet 6; Sheet 11: Genes specific to Neurons and upregulated to chimpanzee compared to human; Sheet 12: GO enrichment analysis for genes of sheet 11; Sheet 13: GO enrichment data used to generate Figure 3F.DOI: http://dx.doi.org/10.7554/eLife.18683.012
Genes (1319): ABCA12, ABCB10, ABCC4, ABCF3, ABHD3, ABHD4, ABTB2, ACACB, ACAD9, ACKR3, ACOT9, ACRV1, ACSF3, ACTL6A, ACTN1, ACTR3B, ADAMTS6, ADAMTS9, ADAT2, ADGRL2, ADGRV1, ADH5, ADK, ADO, AEN, AFF1, AFG2A, AGA, AHI1, AIF1L, AJUBA, AK4, ALDH6A1, ALG8, ALYREF, AMBN, ANGPTL1, ANKRD18B, ANKRD6, ANLN, ANO5, ANO6, ANP32E, ANXA2, ANXA5, APEH, APOBEC2, APOBEC3C, APOM, AR, ARHGAP11A, ARHGAP33, ARHGEF39, ARHGEF6, ARL6IP1, ARL6IP6, ASF1B, ASPH, ASPM, ASPN, ASPSCR1, ASXL2, ATAD2, ATAD5, ATG16L2, ATG4C, ATP23, ATP7A, ATP9B, AURKA, AURKB, B2M, B3GNT5, B4GALT1, BARD1, BAZ2B, BCAN, BCAR3, BCKDHB, BCKDK, BCL2L12, BDH2, BEND3, BEND7, BIRC5, BLM, BMP7, BMPR1A, BMPR1B, BNIP1, BOC, BORA, BRCA1, BRCA2, BRD8, BRIP1, BRIX1, BTG3, BUB1, BUB1B, BYSL, C1QTNF6, C1orf35, C1orf54, C21orf58, C2orf68, C4orf46, C5orf34, C6orf136, C9orf85, CA12, CAAP1, CALD1, CAPG, CAPZA1, CARD8, CASP3, CASP7, CCDC127, CCDC150, CCDC163, CCDC18, CCDC22, CCDC77, CCDC8, CCDC86, CCN1, CCNA1, CCNA2, CCNB1, CCNB2, CCND1, CCND2, CCNE2, CCNF, CCNG1, CD164, CD58, CD82, CDC14A, CDC20, CDC25A, CDC25B, CDC25C, CDC42EP2, CDC45, CDCA2, CDCA3, CDCA4, CDCA5, CDCA7, CDCA7L, CDCA8, CDH10, CDH20, CDH23, CDH4, CDHR1, CDIN1, CDK1, CDK2, CDK4, CDK5RAP2, CDK6, CDKN2C, CDKN3, CDO1, CDT1, CELSR1, CEMIP2, CENPA, CENPC, CENPE, CENPF, CENPH, CENPI, CENPK, CENPL, CENPM, CENPN, CENPO, CENPP, CENPQ, CENPU, CENPW, CEP112, CEP135, CEP152, CEP350, CEP43, CEP55, CEP57L1, CFAP418, CFAP96, CHAC2, CHAF1A, CHAF1B, CHAMP1, CHD1L, CHD7, CHEK1, CHEK2, CHRDL1, CHST6, CIBAR1, CIP2A, CIT, CKAP2, CKAP2L, CKAP5, CKB, CKS1B, CKS2, CLCN5, CLEC2D, CLSPN, CMBL, CMSS1, CMTM3, CNBP, CNIH4, CNKSR3, CNN3, CNNM4, CNOT1, CNOT10, CNP, CNTFR, CNTLN, CNTRL, COA1, COL11A1, COL27A1, COL4A1, COL4A5, COL4A6, COL9A1, COMMD10, COQ8A, COQ8B, CPNE2, CPSF3, CPSF6, CPT2, CPXM1, CREB3L2, CREB5, CRISPLD1, CRYBG3, CRYZ, CTDSP1, CTDSPL2, CTNNA1, CTNNAL1, CTNND1, CTNS, CTPS1, CTSV, CUEDC1, CXCR4, CYBRD1, CYP20A1, CYREN, CYTH3, CYYR1, DACH1, DAPK3, DARS1, DARS2, DAXX, DBF4, DBF4B, DBI, DCLRE1A, DCLRE1C, DCPS, DCXR, DDIAS, DDX11, DDX39A, DDX60, DEK, DEPDC1, DEPDC1B, DEPDC4, DHFR, DHX32, DIAPH2, DIAPH3, DIPK2A, DLGAP5, DMRT3, DMRTA2, DNA2, DNAH14, DNAI1, DNAJB1, DNAJC1, DNAJC21, DNAJC3, DNAJC9, DNMT3A, DNPEP, DNPH1, DOC2A, DOCK1, DOK5, DPF2, DPH6, DPPA4, DRC8, DSCC1, DSG2, DSN1, DTL, DTYMK, DUS3L, DUSP10, DUT, DVL2, DYNC2H1, E2F2, E2F6, E2F7, E2F8, E4F1, EARS2, EBF4, ECI2, ECM2, ECT2, EDA2R, EDNRB, EEF1B2, EEPD1, EFCAB11, EFHD1, EFNB2, EIF2D, EIF3B, EIF4E, ELF1, ELOVL1, ELP4, EMC9, EME1, EMP2, EMP3, EMX2, ENKUR, ENO1, ENOSF1, ENPP1, EPHA2, EPHX2, EPOR, ERBB2, ERBIN, ERCC6L, ERI1, ERI2, ERLIN1, ERMARD, ESCO2, ESPL1, ESR2, ESRRG, ETV5, EVC, EXO1, EXOSC8, EXPH5, EZH2, EZR, F2RL2, FABP7, FAIM, FAM107A, FAM114A1, FAM171B, FAM181A, FANCA, FANCB, FANCD2, FANCG, FANCI, FANCM, FAP, FAT1, FAXDC2, FBL, FBN2, FBXL7, FBXO32, FBXO46, FBXO5, FEN1, FERMT2, FGF2, FGFBP3, FGFR1, FGFR2, FGFR3, FHL2, FILIP1, FITM2, FKBP10, FKBP5, FKBP9, FKRP, FN3KRP, FOS, FOXN4, FOXP1, FRMD5, FRMD6, FSTL1, FUCA2, FUT8, FYCO1, FZD7, FZD8, G3BP1, GALK1, GALM, GALNT10, GALNT7, GAMT, GANAB, GAPDH, GAS1, GAS2, GAS2L3, GATAD1, GATM, GBE1, GCC1, GCNT4, GCSH, GDI2, GEN1, GGH, GIN1, GINS1, GINS2, GINS3, GINS4, GKAP1, GLCCI1, GLI2, GLI3, GLMP, GLO1, GLUL, GLYATL1, GLYATL2, GM2A, GMNN, GNG5, GOLIM4, GPANK1, GPATCH3, GPC4, GPC6, GPR108, GPR3, GPR50, GPR63, GPSM2, GPX4, GPX8, GRAMD1C, GRHL2, GSTM4, GSTO1, GSTP1, GTF3C4, GTPBP2, GTSE1, GULP1, GXYLT1, GYG1, H1-2, H1-3, H1-4, H1-5, H2AC20, H2AC25, H2AJ, H2AZ1, H2BC9, H4C3, HABP4, HADH, HADHA, HAT1, HAUS1, HAUS4, HAUS5, HAUS6, HAUS8, HDAC1, HDAC11, HDAC4, HDAC9, HDDC2, HEBP1, HEBP2, HEG1, HELLS, HES1, HES5, HEY1, HEY2, HHAT, HIBADH, HIBCH, HIPK2, HIRIP3, HJURP, HMG20B, HMGA2, HMGB1, HMGB2, HMGN5, HMMR, HNRNPA2B1, HNRNPR, HP1BP3, HRK, HROB, HS6ST2, HSD17B11, HSP90B1, HSPA4L, HSPB1, HSPG2, HTR2A, HTRA1, IARS1, ICE2, ID3, ID4, IFRD2, IGFBP2, IGFBP4, IGSF9, IKBIP, IL13RA1, IL1RAPL1, ILF2, IMMP1L, IMPA2, IMPACT, IMPDH2, INCENP, ING3, ING5, INHBB, INTS14, INTU, IPO5, IQGAP2, IQGAP3, IRF2, ISYNA1, ITGA2, ITGAV, ITPKB, ITPRIPL1, IVD, JADE1, JAM2, JAM3, JKAMP, KAT2B, KCNJ14, KCTD3, KEAP1, KHNYN, KIAA1217, KIF11, KIF13A, KIF13B, KIF14, KIF15, KIF18A, KIF18B, KIF20A, KIF20B, KIF22, KIF23, KIF24, KIF2C, KIF4A, KIF7, KIFC1, KLF4, KMT2C, KNL1, KNSTRN, KNTC1, KPNA2, L3MBTL1, LACTB2, LAMA1, LAMA3, LAMB2, LANCL2, LAPTM4B, LARP7, LBR, LDLRAD4, LEF1, LGALS3, LGALS3BP, LHFPL2, LHX2, LIFR, LIMA1, LIMD1, LIN52, LIN54, LIN9, LIPG, LIPT1, LIX1, LPCAT3, LRIG3, LRP10, LRP4, LRP6, LRR1, LRRC17, LSM8, LTA4H, LTBP1, LZTS2, MACIR, MAD2L1, MAGOHB, MAGT1, MAP3K8, MAPK4, MAPKAPK3, MASP1, MASTL, MAT2B, MBNL1, MBNL3, MCAM, MCM10, MCM2, MCM3, MCM4, MCM5, MCM6, MCM7, MCM8, MCM9, MCMBP, MCUB, MDC1, MDFIC, MECOM, MED16, MED18, MED25, MED28, MEGF10, MEIS1, MEIS2, MELK, MEPCE, MERTK, METTL1, MFAP2, MFSD2A, MGARP, MGME1, MGMT, MID1, MIMS2, MINPP1, MIPEP, MIS18BP1, MITF, MKI67, MLC1, MMACHC, MND1, MNS1, MOB3B, MON1A, MORC4, MOV10, MPDZ, MPHOSPH9, MPPED2, MRC2, MRE11, MROH8, MRPL47, MRPS18A, MSANTD2, MSI2, MSRB1, MSRB3, MT-CO3, MT2A, MTAP, MTFR2, MTHFSD, MVB12A, MXD3, MYADM, MYBL2, MYCL, MYH11, MYL12A, MYO10, MYO1B, MYO1E, MYO3A, MYORG, MZT1, NAALADL2, NACC2, NAP1L1, NAPEPLD, NASP, NAXE, NCALD, NCAPD2, NCAPG, NCAPH, NDC1, NDC80, NDE1, NECTIN3, NEDD1, NEDD4, NEDD9, NEIL3, NEK2, NEMP1, NENF, NES, NFATC4, NGLY1, NHLRC2, NINJ1, NKAIN3, NOC3L, NOM1, NOP9, NOS1AP, NOSTRIN, NOTCH1, NOTCH3, NPAS3, NPC2, NPHP3, NPM1, NR1D2, NR2E1, NRF1, NSD2, NSRP1, NT5C, NT5DC4, NUAK2, NUCKS1, NUCLEOLIN, NUDCD2, NUDT13, NUF2, NUMA1, NUP107, NUP35, NUP37, NUP43, NUP62, NUP98, NUSAP1, NXN, OAF, ODAD4, ODF2, OIP5, OLFM3, ORAI1, ORC1, ORC6, OSBPL1A, OSER1, OSTC, OTULINL, P4HA1, PABIR2, PAICS, PALD1, PALLD, PALS1, PARD3, PARD3B, PARP1, PARP14, PARP4, PARP9, PARPBP, PASK, PAWR, PBK, PBX3, PBXIP1, PCBD1, PCBD2, PCDH18, PCDHB4, PCGF5, PDCD4, PDE8A, PDE8B, PDGFD, PDIA3, PDIA6, PDLIM1, PDLIM3, PDLIM5, PDLIM7, PDSS1, PEA15, PER3, PEX11A, PEX19, PEX2, PGM1, PHF11, PHF7, PHGDH, PHIP, PHLDA1, PHLPP1, PID1, PIEZO2, PIF1, PIGA, PIGB, PIGM, PIGQ, PIGW, PIM1, PIMREG, PIPOX, PIR, PKM, PKN3, PLAG1, PLAGL1, PLCE1, PLCH1, PLEKHB1, PLEKHG1, PLEKHG4B, PLEKHO2, PLIN3, PLIN5, PLK1, PLK4, PLOD2, PLOD3, PLP2, PLPP3, PLS1, PLSCR1, PM20D2, PMF1, PMP2, PMP22, PNRC2, POC1A, POFUT3, POGLUT3, POLA1, POLA2, POLD2, POLD3, POLE2, POLQ, POLR2D, POLR3D, PON2, POU3F2, POU3F4, PPA2, PPARA, PPARGC1A, PPIA, PPIF, PPP1R12A, PPT1, PPT2, PRAG1, PRC1, PRDM16, PRELID2, PREX2, PRIM1, PRKAA1, PRKRA, PRMT5, PROSER3, PRPF38A, PRPS2, PRR11, PRTFDC1, PSAT1, PSMC3, PSME1, PSME2, PSRC1, PSTPIP2, PTAR1, PTBP1, PTGR3, PTN, PTPN13, PTTG1, PTX3, PUF60, RAB13, RAB23, RAB27B, RAB29, RAB34, RAB8B, RACGAP1, RACK1, RAD21, RAD51AP1, RAD51B, RAD54L, RAN, RAP1B, RAP2C, RASSF8, RBBP7, RBBP8, RBL1, RBM14, RBM15, RBM23, RBM28, RBPMS2, RCC1, RCE1, RCN1, RDX, RECK, RELT, REST, RFC1, RFC2, RFC3, RFC4, RFC5, RFFL, RFWD3, RFX4, RGS20, RHBDD1, RHNO1, RHOA, RHOC, RHOJ, RIDA, RIF1, RIMOC1, RIOX2, RITA1, RMI1, RMI2, RNASEH2A, RND3, RNF175, RNF217, RNF26, ROR1, RPA1, RPA2, RPA3, RPL22L1, RPL4, RPL8, RPLP0, RPP25L, RPP40, RPS14, RPS19, RPS27A, RPS27L, RPS3, RPS6, RPSA, RREB1, RRM1, RRS1, RTCB, RTKN2, RTN4R, S100A6, S1PR1, SALL1, SAMD13, SAMD4A, SAP30, SAPCD2, SASH1, SAV1, SAXO6, SCAF11, SCARA3, SCCPDH, SCD, SCML2, SDC2, SDCBP, SDE2, SEC24B, SERPINB6, SERPING1, SERPINH1, SERTAD3, SET, SETD9, SFRP1, SFRP2, SFT2D2, SGCE, SGO1, SGO2, SGPP1, SGSH, SH3BGRL, SH3BP5L, SH3RF1, SHC1, SHCBP1, SHMT1, SHMT2, SHROOM3, SIK2, SIVA1, SKA1, SKA3, SKIC2, SKP2, SLAIN1, SLC12A2, SLC12A4, SLC16A1, SLC1A3, SLC1A5, SLC25A13, SLC25A15, SLC25A24, SLC25A37, SLC26A2, SLC29A1, SLC2A8, SLC35A2, SLC39A1, SLC40A1, SLC6A9, SLC7A1, SLC7A3, SLC7A6OS, SLF2, SMC2, SMC4, SMC5, SMIM20, SMO, SNAPC1, SNRPA, SNRPB, SNRPD1, SNRPG, SNTB2, SNX1, SNX11, SNX5, SNX7, SOAT1, SORBS3, SOX2, SOX6, SP1, SP2, SP8, SPA17, SPARC, SPART, SPATA6, SPATS2L, SPC24, SPC25, SPICE1, SPOUT1, SPPL2A, SPRY1, SPSB4, SRI, SRSF10, SRSF3, SRSF4, ST6GALNAC5, STAG1, STAG2, STIL, STK11IP, STK17B, STK26, STK3, STK32C, STK39, STN1, STOX1, STX10, STXBP4, STXBP6, SUV39H2, SVIL, SYNE2, SYPL1, SYT17, TACC3, TAF12, TAGLN2, TANC1, TBC1D1, TBC1D2B, TBC1D31, TBC1D5, TCF7L1, TCIM, TDP1, TEAD1, TEAD2, TEAD3, TENT4A, TET1, TFAP2C, TFG, TGIF1, THBS3, THOC6, THSD4, TICRR, TIFA, TIMCC, TIMELESS, TIPIN, TJP1, TK1, TKFC, TKTL1, TLCD3A, TLE4, TMA16, TMBIM6, TMEM109, TMEM123, TMEM131, TMEM141, TMEM170A, TMEM18, TMEM209, TMEM214, TMEM216, TMEM234, TMEM243, TMEM38B, TMEM47, TMEM65, TMEM98, TMPO, TMX1, TNFRSF10D, TNFRSF19, TNS1, TOE1, TOM1L1, TONSL, TOP2A, TOX2, TP53, TP53BP2, TPM4, TPP1, TPX2, TRAF5, TRAIP, TRAM2, TRERF1, TRIM25, TRIM5, TRIM56, TRIP13, TRIP6, TRMT2B, TROAP, TRPS1, TSEN54, TSHZ1, TSHZ3, TSPAN11, TSPAN12, TSPAN5, TSPAN6, TSTD1, TTC12, TTC23, TTC31, TTC8, TTF2, TTI1, TTK, TTLL4, TTPA, TTYH1, TUBA1B, TUBB4B, TUBB6, TUBGCP4, TULP3, TWF1, TWSG1, TYMS, TYW3, UAP1, UBALD2, UBE2S, UBE2T, UBXN2A, UFSP2, UGGT2, UGT8, UHRF1, UNC5C, USP1, USP19, USP2, USP21, USP53, UTRN, VCAM1, VCAN, VCL, VEGFB, VIM, VWA1, VWA8, WDHD1, WDPCP, WDR1, WDR53, WDR62, WDR76, WEE1, WIPF1, WRAP53, WRN, WSCD1, XRCC1, XRCC2, XRCC6, XYLB, XYLT1, YAP1, YBX3, YEATS4, YES1, YKT6, ZBTB20, ZBTB48, ZC3HAV1, ZCCHC24, ZCCHC3, ZDHHC13, ZEB1, ZFHX4, ZFP36L1, ZFP36L2, ZFX, ZIC2, ZIC5, ZMYM1, ZNF212, ZNF217, ZNF22, ZNF221, ZNF222, ZNF395, ZNF474, ZNF486, ZNF530, ZNF599, ZNF607, ZNF649, ZNF665, ZNF730, ZNF732, ZNF90, ZP3, ZRANB3, ZSCAN20, ZWINT

Column: elife-18683-fig3-data2.xlsx-NotDE_N_specific_csv-Note_Genes_higher_expressed_in_human_Neurons_compared_to_human_APs_and_not_differentially_expressed_between_human_and_chimpazee_Neurons
Genes (1126): AASDHPPT, ABCC1, ABCC6, ABCD2, ABHD17C, ABHD6, ABI2, ABLIM1, ABLIM3, ABR, ACKR1, ACOT7, ACOX1, ACSL4, ACTL6B, ACTR1A, ACTR8, ADAMTS10, ADAMTS3, ADAMTS4, ADAMTS5, ADARB1, ADCY1, ADCY5, ADCYAP1R1, ADGRL3, AFAP1, AFDN, AFF2, AFF3, AFF4, AFG1L, AGAP1, AGAP2, AGAP3, AHDC1, AJAP1, AKAP1, AKAP11, AKAP14, AKAP6, AKAP8L, AKAP9, AKR1C1, AKR1C2, AKT3, AMER2, AMER3, AMIGO1, AMN1, ANK3, ANKRD13B, ANKRD16, ANKRD42, ANKRD44, ANKRD45, ANKS1B, ANKS3, ANO4, APBA1, APC, APC2, APLP1, ARAP3, ARF4, ARFGEF3, ARHGAP35, ARHGAP39, ARHGAP44, ARHGEF10L, ARHGEF12, ARHGEF3, ARHGEF9, ARID1B, ARIH1, ARL4D, ARL6IP5, ARPC2, ARPC3, ARPC4, ARPP21, ARRDC3, ASB8, ASGR1, ASNS, ASXL3, ATAT1, ATCAY, ATL1, ATMIN, ATOSB, ATP1A3, ATP1B1, ATP6V0A1, ATP6V0B, ATP6V0D1, ATP6V0E2, ATP6V1A, ATP6V1B2, ATP6V1C1, ATP6V1D, ATP6V1G2, ATP6V1H, ATP8A2, ATP9A, ATRX, AUH, AUTS2, B3GALT2, B3GAT1, B4GALNT1, B4GALT3, B4GALT5, BAALC, BAZ2A, BBOF1, BCHE, BCL11A, BCL7A, BCL9L, BCO2, BDNF, BEX1, BEX2, BEX4, BICD1, BICDL1, BIN1, BLCAP, BMERB1, BOLA1, BRINP1, BRWD1, BSN, BTBD8, BZW2, C11orf68, C15orf61, C19orf12, C1S, C3orf70, C6orf89, CA11, CABYR, CACNA1A, CACNA1B, CACNA1E, CACNA1G, CACNA2D1, CACNB4, CACNG8, CADM2, CADM3, CADPS, CALB2, CALCOCO1, CAMK1, CAMK1D, CAMK2A, CAMK2N1, CAMK4, CAMKV, CAMSAP2, CAMSAP3, CAMTA1, CAMTA2, CAP2, CASK, CBFA2T3, CBLB, CCDC112, CCDC120, CCDC157, CCDC82, CCDC88A, CCDC93, CCND3, CCNI, CCPG1, CCSAP, CCSER1, CCSER2, CD200, CDC42, CDC42EP3, CDH13, CDH6, CDK5R1, CDKL2, CDKL5, CDKN2D, CELF2, CELF3, CELF4, CELF5, CELSR3, CEP15, CEP170, CEP85L, CERT1, CFAP276, CFAP43, CFL1, CFTR, CHD3, CHD5, CHFR, CHGA, CHGB, CHMP7, CHN2, CHRM1, CHRNA4, CHRNB4, CHST11, CHST15, CHST8, CIPC, CLASP2, CLCN4, CLIP1, CLIP2, CLIP3, CLK1, CLMP, CLSTN2, CLSTN3, CLTC, CLVS1, CMIP, CNKSR2, CNNM1, CNTN1, CNTNAP5, COLGALT2, COLQ, CORO2B, COTL1, COX7A2, COX7B, CPE, CPEB2, CPEB3, CPEB4, CPLX2, CPNE4, CREG2, CRK, CRMP1, CSGALNACT1, CSMD1, CSNK1E, CSNK1G1, CSRNP2, CSRNP3, CTC1, CTNNBIP1, CTNND2, CTTNBP2, CXADR, CYFIP2, CYLD, CYP46A1, CYP4X1, CYRIA, DAB1, DACH2, DAPK1, DBNDD1, DCAF4, DCC, DCHS1, DCLK1, DCTN4, DCX, DDX25, DFFB, DGKE, DIRAS2, DIRAS3, DISP2, DIXDC1, DLG2, DLGAP1, DLL3, DMTN, DNAAF9, DNAH2, DNAH5, DNAJC12, DNAJC6, DNM3, DOC2B, DOCK3, DOCK4, DOCK9, DOK4, DOP1A, DOP1B, DPF3, DPP10, DPP6, DPYSL3, DRAXIN, DSCAM, DSCAML1, DST, DUOX1, DUSP18, DUSP26, DUSP5, DUSP7, DUSP8, DXO, DYNC1I1, DYNC1I2, DYNC1LI1, DYNLL1, EAF1, EDIL3, EEF1A2, EFCAB5, EFNA5, EIF4A2, ELAVL2, ELAVL3, ELAVL4, ELMO1, ELMOD1, ELOVL4, ELOVL6, EML6, ENOX1, ENPP4, ENPP5, ENTREP2, EOMES, EPB41L3, EPCAM, EPHB1, EPN2, ERC1, ERC2, EXOC1, FAAH2, FABP3, FAM110A, FAM110B, FAM117B, FAM131B, FAM168A, FAM220A, FAM78B, FAM90A1, FAXC, FBLIM1, FBN3, FBXL16, FBXL2, FBXL20, FBXO25, FBXO31, FBXO41, FBXO44, FCHO1, FEM1B, FEM1C, FEZ1, FGD4, FGF12, FGF13, FGF14, FLRT2, FMN2, FMNL2, FNBP1, FNBP1L, FOXP4, FREM1, FRMD3, FRMPD3, FRRS1L, FSD1, FSTL5, FTO, GAA, GABARAPL2, GABBR2, GABRA2, GABRA5, GABRB1, GABRB2, GABRB3, GADD45G, GAL3ST4, GALNT17, GALNTL6, GAP43, GAS7, GDAP1, GDAP1L1, GDI1, GDPD1, GET1, GFOD1, GFRA2, GIT1, GLB1L2, GLCE, GLRB, GLRX, GLS, GMFB, GNAI1, GNAO1, GNAZ, GNG2, GNG3, GNPTAB, GOLGA7B, GOLT1B, GPC2, GPHN, GPR107, GPR12, GPR137C, GPR153, GPR155, GPR158, GPR162, GPR85, GPRIN3, GRB2, GRIA1, GRIA2, GRIA3, GRIK2, GRIK3, GRIK4, GRIN2B, GRK3, GRM1, GUCY1A1, GUCY1A2, GUCY1B1, HARS1, HCN3, HDAC2, HEATR5B, HECTD4, HECW1, HERC1, HEXD, HGF, HID1, HIP1R, HIVEP2, HIVEP3, HMGCLL1, HOMER1, HOOK1, HSF2, HTRA2, HYKK, IARS2, ICA1, IDH3A, IGFBP5, IGFBPL1, IGLON5, IGSF21, IGSF3, INA, INKA2, INPP5A, INPP5F, IPCEF1, IRF2BPL, IRGQ, ISLR2, JAKMIP1, JMY, JPH4, JUN, JUP, KALRN, KBTBD11, KCNB2, KCND3, KCNH7, KCNJ3, KCNJ6, KCNJ9, KCNK3, KCNMB4, KCNQ2, KCNQ5, KCTD16, KDM5B, KDM6B, KHDRBS3, KIAA0319, KIAA0513, KIDINS220, KIF1A, KIF21B, KIF3A, KIF3B, KIF3C, KIF5C, KIFAP3, KIT, KLC2, KLC4, KLF8, KLHL24, KLHL28, KLHL29, KLHL7, KMT2E, KSR2, L1CAM, LBH, LCOR, LDB1, LHFPL4, LIN7A, LIN7C, LINGO1, LMBR1L, LMO3, LMO7, LPIN1, LRCH1, LRCH2, LRP12, LRP1B, LRP8, LRRC49, LRRC55, LRRC7, LRRN3, LRRTM4, LY6G5C, LYPLA2, LYSMD1, LYST, LZTS1, MACO1, MADD, MALRD1, MAN1B1, MAN2C1, MAP1A, MAP2, MAP3K13, MAP3K9, MAP4K2, MAP4K4, MAP6, MAPK13, MAPK8, MAPK8IP2, MAPK8IP3, MAPRE2, MAPRE3, MAPT, MARCKSL1, MAST1, MAST2, MBD5, MCF2L, MCTS1, MEAF6, MED13L, MEF2C, MEF2D, MEGF9, MEIS3, MGAT5, MGAT5B, MGLL, MINAR1, MLIP, MLLT11, MLLT3, MMP24, MOAP1, MOB4, MORN4, MPC2, MPIG6B, MPPE1, MRM3, MRPL34, MRPL42, MRPS21, MSRA, MTF2, MTMR6, MTMR7, MTMR9, MTSS1, MTURN, MTUS2, MYLIP, MYO16, MYO18A, MYO1D, MYO5A, MYO5B, MYRIP, MYT1, MYT1L, NAB1, NADSYN1, NALF1, NAP1L5, NAPB, NAV1, NAV2, NAV3, NBEA, NBEAL1, NCAM1, NCAM2, NCAN, NCDN, NCKAP5L, NCOA7, NCS1, NDFIP1, NDFIP2, NDP, NDRG1, NDRG4, NDUFA1, NDUFA5, NDUFAF5, NEB, NECAP1, NEFM, NEK11, NELL1, NELL2, NEO1, NEUROD2, NEUROD6, NFASC, NFIB, NHLH1, NHLH2, NKAIN2, NMNAT2, NNAT, NOL4, NOVA2, NPAS4, NPPA, NPR2, NPTN, NPTX1, NPTXR, NRAS, NRCAM, NREP, NRN1, NRP2, NRSN1, NRSN2, NSG1, NSG2, NTF3, NTM, NTNG1, NUCB2, NUP210L, NXPH4, NYAP2, OCA2, OCIAD2, OLFM1, OLFM2, ONECUT2, OPCML, OPTN, OTUD7A, PACS2, PAFAH1B3, PAK3, PAK5, PALM, PALMD, PAPOLG, PAPSS1, PARVB, PCDH17, PCDH19, PCDH8, PCDH9, PCDHA5, PCDHB10, PCDHGB4, PCLO, PCMT1, PCNX2, PCSK2, PDE1A, PDE1B, PDE1C, PDE4D, PDE4DIP, PDE9A, PDGFA, PDGFC, PDZD4, PDZRN3, PEX5L, PFKM, PFKP, PGAP1, PGM2L1, PHACTR3, PHF14, PHF23, PHF24, PHYHIP, PIK3R1, PIK3R3, PINK1, PJA2, PKIA, PLBD2, PLCL1, PLCL2, PLEKHA6, PLK2, PLPPR1, PLPPR3, PLPPR4, PLPPR5, PLXDC2, PLXNA2, PLXNA3, PLXNA4, PLXND1, PNPLA4, PNPLA8, POLR3A, POU2F2, PPARGC1B, PPCS, PPFIA2, PPP1R11, PPP1R17, PPP1R18, PPP1R1A, PPP1R21, PPP2R2B, PPP2R2C, PPP2R3A, PPP3CA, PRDM8, PREP, PRKACB, PRKAR2B, PRKCE, PRKCG, PRMT2, PRNP, PRR19, PRR36, PSD2, PTBP3, PTCH2, PTER, PTPN4, PTPN5, PTPRD, PTPRO, PTPRS, PUM2, PXYLP1, QSOX1, RAB18, RAB26, RAB2A, RAB33A, RAB39B, RAB3A, RAB9B, RABGAP1L, RABL2A, RALGPS1, RALYL, RAP1GAP, RAP1GAP2, RAPGEF5, RAPGEFL1, RASA1, RASGEF1B, RASGRF1, RASL11B, RB1CC1, RBFOX2, RBFOX3, RBM11, RBM18, RBM24, RBM6, REEP1, RELN, REM2, RGMB, RGS17, RHOU, RIC3, RIIAD1, RIMKLB, RIMS2, RIMS3, RIPOR1, RIPOR2, RMDN3, RNF11, RNF150, RNF152, RNF20, ROGDI, RPS6KL1, RRAS2, RSF1, RSPO3, RTN1, RTN3, RTN4, RTN4IP1, RUFY2, RUFY3, RUNDC3A, RUNDC3B, RUNX1T1, RUSC1, RUSC2, RWDD2B, RYR2, RYR3, SAMD8, SARNP, SATB1, SBK1, SCAMP5, SCD5, SCG3, SCG5, SCN2A, SCN3A, SCN3B, SCN8A, SCN9A, SDC3, SEC11C, SELENOW, SEMA3A, SEMA4A, SEMA6A, SENP8, SERINC1, SERINC3, SERP2, SERPINI1, SETX, SEZ6, SEZ6L, SEZ6L2, SFXN3, SGIP1, SGSM1, SH2D3C, SH3BP4, SH3BP5, SH3GL2, SH3GL3, SH3RF3, SHANK1, SHANK2, SHB, SHISA6, SHISAL1, SHTN1, SIAH3, SIRT5, SLA, SLC10A7, SLC12A5, SLC17A6, SLC17A7, SLC1A2, SLC22A17, SLC24A2, SLC25A12, SLC25A14, SLC25A29, SLC25A4, SLC29A3, SLC2A6, SLC35A1, SLC35A5, SLC38A1, SLC41A2, SLC43A2, SLC44A5, SLC45A1, SLC4A10, SLC50A1, SLC5A4, SLC8A1, SLC8A3, SLC9B2, SLCO3A1, SLITRK1, SLITRK2, SLITRK3, SMAP2, SMIM18, SMIM29, SMPD3, SNAP25, SNAP29, SNCB, SNRK, SNRPN, SNX10, SNX16, SNX30, SNX32, SORBS2, SOX4, SOX5, SPEG, SPHKAP, SPIN1, SPINK13, SPOCK1, SPTAN1, SPTBN1, SPTBN2, SRC, SRGAP1, SRRM3, SRRM4, SS18L1, SSBP2, SSTR2, ST18, ST3GAL1, ST6GAL1, ST7, ST8SIA2, STK36, STMN1, STMN2, STMN4, STRBP, STX1A, STX3, STX6, STX7, STXBP1, SULT4A1, SUSD1, SUSD6, SV2A, SVBP, SVOP, SYCP2, SYNDIG1, SYNGR3, SYNJ1, SYP, SYT1, SYT13, SYT16, SYT4, SYT5, SYT7, TAFA2, TAGLN3, TANC2, TAOK3, TBC1D20, TBC1D24, TBC1D30, TBCB, TBR1, TCEAL5, TCERG1L, TCP10L, TECPR1, TENM1, TERF2, TERF2IP, TGFB3, THNSL1, THRA, THSD7A, THY1, TIAM2, TLCD3B, TM2D3, TM7SF2, TMCC1, TMEFF2, TMEM108, TMEM120B, TMEM121B, TMEM150C, TMEM151A, TMEM151B, TMEM169, TMEM182, TMEM198, TMEM232, TMEM35A, TMEM59, TMEM59L, TMEM63B, TMOD2, TMSB10, TNR, TP53BP1, TP53I11, TP53INP2, TRANK1, TRAPPC6B, TRAPPC8, TRIM44, TRIM46, TRIM62, TRIP12, TRPC3, TSGA10, TSPAN13, TSPAN14, TSPAN17, TSPAN7, TTC13, TTC3, TTLL7, TUBB4A, TUSC1, UGGT1, ULK4, UNC13A, UNC5A, UNC79, UNC80, USB1, USF1, USP15, USP20, USP22, USP49, VAMP2, VASH2, VEZT, VPS26B, VPS39, VSNL1, VSTM2B, VSTM2L, VWA5A, WBP2, WDR26, WDR47, WDR7, WLS, WNT7B, WSB2, XKR4, XPR1, YWHAB, YWHAG, YWHAH, YWHAQ, ZBBX, ZBTB18, ZBTB38, ZBTB41, ZCCHC12, ZCCHC17, ZDHHC7, ZEB2, ZFP2, ZFPM2, ZMIZ1, ZNF175, ZNF23, ZNF239, ZNF277, ZNF33B, ZNF382, ZNF398, ZNF449, ZNF451, ZNF460, ZNF502, ZNF506, ZNF540, ZNF549, ZNF554, ZNF565, ZNF570, ZNF583, ZNF597, ZNF667, ZNF672, ZNF692, ZNF7, ZNF737, ZNF793, ZNF84, ZNF91, ZNRF1, ZSWIM5, ZSWIM6

Column: elife-18683-fig3-data2.xlsx-Human_AP_Z_y_2_Z_x_1_csv-Note_Genes_differentially_expressed_in_human_APs_compared_to_chimpanzee_APs
Genes (93): AASS, ACBD7, ACTN2, ADCY3, ALDH16A1, ANKRD18A, APOL2, APOLD1, ARID3C, ARID5B, AXL, BICC1, C20orf96, CACHD1, CBX5, CD99, CLIC1, CLMN, CNGA3, DCBLD2, DENND1A, DYNC2I2, EFNB1, EGF, F3, FAM111B, FBXW9, FZD4, GLTP, GNG11, GPX7, GSTM1, H2BC13, HACL2, HMGB3, IFI44L, IFITM2, IFITM3, ILK, IMPDH1, ITGAE, ITGB8, LATS2, LPAR4, LRIG1, LYPD1, MAGOH, MIDEAS, MIMS1, MMAB, MMS22L, MT-ND2, NMRK1, NXPH2, PDPN, PER1, PER2, PPP1R26, PRH2, PYGO2, RANBP17, REEP4, RFX2, RGR, RHOG, SDC4, SDK2, SEMA5A, SKA2, SLC35F1, SMAD2, SMAGP, STK33, STON2, SUN2, TESMIN, TGFBR1, TGIF2, TIGD4, TMEM138, TMEM140, TNFAIP2, TNFRSF13C, TP53I3, TPI1, USP51, VEPH1, ZDHHC12, ZNF385B, ZNF385D, ZNF43, ZNF516, ZNF703

Column: elife-18683-fig3-data2.xlsx-Human_N_Z_y_2_Z_x_1_csv-Note_Genes_differentially_expressed_in_human_Neurons_compared_to_chimpanzee_Neurons
Genes (71): ABRACL, ACLY, ADAM19, ADD2, ADNP, AP1S3, ATP2C2, BRD3, C12orf76, CAVIN4, CC2D1A, CDH7, CHRNB2, CLUL1, CXCL12, DAAM1, DEPP1, DLC1, EBF2, EFCAB13, EFR3B, EPPK1, EXOSC6, FAM234B, FGF9, FMO5, GSDMB, HGS, INSM1, INSR, KIF5A, L3MBTL4, LETM1, NAPA, NEUROD1, NFIA, NOL4L, NPTX2, NSMF, NUDT3, PCSK7, PKD1, PTBP2, PTEN, RAB3D, RABL2B, SECISBP2, SERINC5, SGK1, SHF, SKIL, SLC29A4, SLC6A15, SMOC1, SNCA, STK31, SYT14, TAC3, TARBP1, TMEM33, TP53INP1, TRAPPC2, TRMT9B, TSPYL1, TUB, TULP4, USP31, WNT5A, ZNF195, ZNF33A, ZNF467

Column: elife-18683-fig3-data2.xlsx-Chimp_AP_Z_y_2_Z_x_1_csv-Note_Genes_differentially_expressed_in_chimpanzee_APs_compared_to_human_APs
Genes (101): ABHD12B, ADAMTSL4, ARMCX2, ARPP19, ATL3, ATP10B, B3GLCT, BEND4, BTBD19, C18orf54, C5, CBFB, CFAP300, CGN, CHST3, CHST9, CLU, CTH, CTNNB1, DCP2, DDIT3, DOCK5, FAH, FAM111A, FAM89A, GABRB1, GCNA, GFAP, GPC3, H2AZ2, H3C3, HMGN3, HOPX, IGDCC4, IL33, KCNA3, KIF5B, KLF6, KLRB1, LGALS1, LITAF, LIX1L, LRRC8C, MOB1A, MRM3, MTMR11, NIPSNAP3B, NPY, PABIR3, PAX6, PGM2, PHF10, PLBD1, PNP, PNRC1, POPDC2, PROM1, PTGFRN, PTGR1, PTH2R, QKI, RAB31, RAD51C, RFTN2, RGCC, RHEX, RIT1, RNF207, RRAGD, SALL3, SAT1, SCLY, SDSL, SETX, SLCO1C1, SOX9, SPARCL1, SPTSSA, SREK1, STON1, SVOPL, TGDS, THNSL2, TMEM132B, TMEM263, TMEM97, TMT1A, TNC, TRA2B, UGDH, ULBP1, ULBP3, VANGL1, VAV3, WDR36, WWTR1, ZCCHC9, ZNF175, ZNF502, ZNF726, ZNRF3

Column: elife-18683-fig3-data2.xlsx-Chimp_N_Z_y_2_Z_x_1_csv-Note_Genes_differentially_expressed_in_chimpanzee_Neurons_compared_to_human_Neurons
Genes (79): ABCC8, ADGRG6, ANK2, ANKRD55, ARGLU1, ATP11C, ATP2B4, BACH2, BCL11B, C2orf80, CACYBP, CCL4L2, CHST1, CNR1, CSRP2, DOK6, ENDOD1, EPB41L1, EPHA5, FAAH, FAT3, FBXW12, GLT8D2, GNAQ, GPM6A, GSTA4, H2AC25, HCN1, HYCC1, ID2, IL17RD, INSYN2A, ITPRID1, JAKMIP2, JPT1, KCTD12, LPCAT3, MBOAT2, MDGA2, MPZL1, NDST3, NEGR1, NICOL1, OAZ3, P4HA2, PAPPA2, PGAP4, PITPNC1, PLLP, PPM1L, PPP1R26, PRKAG2, PRKCA, RAB11A, RAB30, RBFOX1, RS1, SEMA4D, SEMA6D, SH2D4B, SLC1A1, SLC26A4, SLC9A6, SORL1, SPAST, SUB1, TCF20, TKFC, TNIK, TPPP, TRABD2A, TRAK2, TRPM3, TSHZ3, UBE2G1, UCHL1, YPEL5, ZNF454, ZNF697
